Source: Rummagene, which extracts columns of genes from supplementary tables. Genes are given as human symbols even where the study used another organism, and not in the table's order.

Genes (1300): LPO, ASAH1, RBM17, CD27, FCER2, BPIFA2, S100A14, GHRL, FAM3B, KRT18, FCAMR, CILP, IL17D, CCDC134, IL2RA, PROC, CLEC4G, HAGH, CRIP2, EDAR, NCAM2, CNTN1, CA13, IL22, EPHA2, ACADSB, KIF1C, DCTPP1, ICAM4, VAMP8, CD55, RNF149, CFH, ASGR2, CCL19, FGL1, WIF1, LDLRAP1, ALCAM, BMPER, MST1, ANGPTL4, KLK6, SLITRK1, SERPINH1, PNLIPRP2, IFNGR1, KLK8, TREML2, SMPDL3A, TLR3, OBP2B, STX7, COL15A1, MAD1L1, IL22RA1, CXCL5, CPVL, GIP, P4HB, LGALS7, NOTCH1, TPSAB1, OXT, IL34, LAP3, GNPDA1, GPC5, PTPRR, CRIPTO, TARBP2, F13B, PRTN3, IL15RA, CDH17, CCL16, TGM2, CA3, ENAH, IL17RA, AMIGO2, FGF2, COL6A3, GALNT2, BST2, TFF1, KIT, SUOX, CASP8, PLXNB2, RAB2B, PAEP, PDCD5, LACRT, SIRPA, BSG, IL10RA, SERPINB1, ABO, CD200, FABP2, SERPINE1, GBP1, HMBS, SPINT1, RTN4IP1, FOLR2, ALPP, TBCB, UBE2L6, GFER, ACAN, AHSG, TREM2, RTN4R, CD38, SERPINA1, CCL25, PLAUR, PLXDC2, PRSS22, IL1R1, LIFR, SEMA4D, SPINK1, FLT4, TRDMT1, PRCP, ISLR2, CD207, ENO1, CA2, SERPINB5, NEO1, BPIFB1, TNFRSF6B, C2, GPHA2, NPTX1, LCP1, SERPINF1, FCN1, CRISP3, EGFR, BOLA2, LHB, VSIG10, PAPPA, LRIG1, ARG2, PLAU, MAP2K1, PCBD1, GPNMB, XCL1, IL12B, APEX1, LGALS3, CCDC50, TIMP4, CETN3, SPINT2, LGALS3BP, MTIF3, BTN2A1, VAT1, TNC, CNDP1, SPINT3, VSIG2, VEGFC, CCL21, THSD1, CXCL6, MOG, MMP1, TFF2, FGFR4, CD14, C1QTNF9, SPON2, LAIR1, ANPEP, ENO3, TNFRSF9, KIR2DS4, CA6, CD58, CDH15, COMT, CCDC80, SPARCL1, PEBP1, BAMBI, CSF1R, CD74, EDDM3B, IGFBP3, LYPD3, FGF5, TCL1A, PSME2, CD59, S100A16, CTSE, CD80, CTSC, DCN, KLRK1, EGFLAM, HPCAL1, CTHRC1, CD200R1, ALDH5A1, F2, HBEGF, IL1RAP, TNFRSF13B, ICAM1, HYAL1, CD300LF, CFD, SERPINA12, PLA2G1B, ANG, VIT, CFI, ATXN3, CXCL14, PKLR, ANXA10, HS6ST1, CNP, ESM1, RAD23B, PPME1, CANT1, TOR1AIP1, PRDX6, FBP1, TNFRSF12A, FGFBP1, CD5L, ECE1, MPO, FLT3, RGMB, SCARB2, ITGB2, ST3GAL1, LAYN, AMN, APRT, LRPAP1, LONP1, OMG, IGSF3, ANGPT1, MATN2, LGALS4, THTPA, MASP1, PRDX3, NADK, EHBP1, SNCA, ANXA11, CD36, CD164L2, CXCL11, VCAN, MXRA8, ADGRE2, EREG, SIRT2, HMOX1, CD209, SIGLEC5, GALNT3, PPIE, SEZ6L2, BCAM, CHL1, VASN, C3, CD109, VEGFB, NCAM1, TGFBI, C1R, LILRB2, KIR2DL3, PDIA4, TMEM106A, MARCO, SERPINI2, RNASE3, APOE, MMP3, BCL2, CNTN5, CHAD, FABP5, PPBP, SERPINA6, APP, FAP, TFPI2, DAPK2, IL32, IL6ST, DAG1, CD72, LILRB4, MFGE8, OMP, HSPB6, CTSF, CALB1, PYY, COMMD1, PTPRS, ALDH3A1, CLIC5, THPO, LY75, ACY1, CHI3L1, SPINK6, MTHFSD, GCLM, C9, STAMBP, PECR, GFRA2, TFPI, CD226, FABP4, SORT1, ING1, ERBB3, FKBP7, CASP10, NUDT2, TNFRSF17, ARL2BP, IL18, GMFG, FCRL6, CRISP2, DDR1, TP53, LECT2, NSFL1C, MIF, VAV3, TP53I3, CST7, PLA2G7, BLVRB, PF4, CARHSP1, SCGN, KLB, CCL14, FSTL3, TYMP, MICALL2, CCL7, FCRL3, FASLG, ANXA5, CEBPB, IL6R, CST6, SPP1, SAT2, LTA4H, ADH4, EBI3, DBI, TNFRSF21, APOA4, KRT5, TIMP2, FCRL5, FCN2, ULBP2, SPINK5, IL18BP, MMP7, ITGA5, CTRL, TLR1, FUT8, PMM2, PON1, ASGR1, THBS2, BCHE, TNFSF8, ARFIP1, ART3, AOC1, TK1, SMPD1, TXN, BRSK2, CAMKK1, CDH3, GSR, RNASE6, HGF, SPON1, PZP, SPINK4, TGFB1, NXPH3, CD300C, LMOD1, CD8A, POSTN, GZMH, FOLR1, GRP, ATOX1, NCR1, ALDH1A1, IL17RB, SLAMF7, PCOLCE, SCARF2, REG4, LRIG3, NPTXR, EDIL3, HAVCR1, TNFRSF14, TNFRSF8, MAPK9, MAPKAPK2, TNFRSF19, IGFBPL1, ADH1B, SFRP1, TNXB, BOC, CD248, KLK11, PTGR1, A1BG, KYNU, GMPR2, PLXNA4, CST1, MEPE, PTH1R, MMP13, CPQ, GGH, TCN1, GFRAL, ITIH5, KRT19, NAAA, LRRC37A2, FURIN, IL4R, COCH, LRRC25, ITGB5, CBLN4, AKR1B1, PDE5A, NELL2, PDCD6, CA9, ENPEP, LAT2, CA1, RET, SBSN, KITLG, NCF2, STAB2, GUSB, MCEMP1, MIA, VSTM2L, PODXL2, NOTCH2, NAGK, CCL28, RPA2, TXNDC5, MYOM2, ITGB7, TNFRSF10B, LRRN1, SRP14, PROK1, CR2, PTS, CXCL12, INHBB, ICAM5, IL10RB, ENPP2, MYOM3, TST, CCL24, XRCC4, MANF, SMOC1, BDNF, CRYBB1, FKBP1B, REG3A, MMP12, GP6, RABEPK, FAS, ITIH4, MDH1, C1RL, CCL27, ASPN, TPMT, BST1, AFM, SLITRK6, CYB5R2, CXADR, COL2A1, CEACAM20, DCTD, TNF, ACP5, OMD, RPE, CLSTN3, LIF, CDH6, SLAMF6, EDF1, HPSE, FHIT, LGALS8, AHSP, FSHB, HS3ST3B1, CNTNAP2, ERMAP, AGRN, NTRK2, CD48, ROBO2, COL3A1, BLMH, F3, IGFBP1, UMOD, PTN, CDH2, LTBR, ICAM2, CSF2, KDR, PLAT, EPHA4, MCEE, FLT3LG, PGF, CALB2, GC, LILRA5, FUT3, IFIT3, SHH, TMEM132A, APCS, RRM2B, ACAA1, TIGAR, CREG1, PLIN3, MDK, CXCL1, FAM20A, MMP10, TDP1, FGFR2, USP28, RBP1, CD274, ACOT13, CLPS, GSTA1, CTRC, KIRREL2, IGF2R, TMEM25, ANGPTL3, ARHGEF10, VCAM1, HEBP1, IL17F, VSNL1, LAMP1, CCL2, PLG, SPINK2, SCARF1, FSTL1, KLK3, USP8, ITGA2, INSL4, ITIH1, IL1R2, NAMPT, ASRGL1, IFNL1, IL5RA, BMP10, ARHGAP25, CRELD1, CFHR2, SELE, GLO1, APOD, CXCL9, INHBC, TNFSF12, CD79B, WFIKKN1, TNFSF10, C1QTNF5, ADM, BAG3, SMOC2, MTHFD2, KLK14, NID1, CA12, IL10, EIF4G3, HPGDS, GALNT10, SIGLEC9, PSG1, CR1, ROBO1, FGFBP3, PGLYRP1, ADAM12, CD63, SOD2, TACSTD2, CEACAM21, PNLIPRP1, NPDC1, CD4, HSPA1A, NRP2, OSTN, APOL1, PRND, SMAD3, NELL1, ERP44, SORCS2, SAA4, TIE1, OSM, REG1A, SERPINC1, PILRA, SAXO6, PKD2, ENO2, CRHBP, GRN, NRCAM, TNFRSF10A, GOT1, LRCH4, VTI1A, CRIM1, F11, FCGR2A, ROR1, LAIR2, GAS6, BID, ENPP6, LCN2, TNFSF13B, GFRA1, CRYGD, TNFRSF1A, REN, GRHPR, ITIH3, TINAGL1, SPARC, RGMA, NT5C, VWC2, PVR, AIF1, FABP9, S100A13, SV2A, TNFRSF13C, CXCL16, CSF2RB, EIF5, FN1, SH3GLB2, CHCHD10, GLRX, CES1, GMPR, COL9A1, CEACAM8, PI3, SERPINE2, FABP1, TFF3, IL36G, NPTX2, NUDT5, CGA, S100A4, ABL1, VEGFA, ACP6, FIS1, SELPLG, PRKG1, TMPRSS11D, CD177, LILRA6, PLA2G10, MAN2B2, TIMP3, FXN, CNPY4, PROS1, CTF1, FETUB, REG3G, IFNG, RRM2, BNIP3L, IL36A, GAL, CST5, CDHR5, PDGFC, CXCL8, PIGR, SERPINA9, SOST, FCAR, EZR, ICOSLG, GFRA3, PDIA5, GNAS, PDGFRA, APOA2, KIR3DL2, ANXA2, ADAMTSL2, TFRC, MANSC4, FAM171B, SELL, NT5C3A, RBKS, AMIGO1, FGF23, LGALS9, ADAMTS15, CTSO, GFAP, TNFSF14, NID2, WFDC2, DCXR, NOTCH3, CDON, NAP1L4, GPC1, IL31RA, TNFAIP8, SERPINF2, DBNL, IGFBP4, PRSS27, GSTP1, LTA, C4BPB, PTX3, SORD, CSF3, FGR, BGLAP, STX4, B4GALT1, ARSB, CLSTN2, NPL, KLRF1, FAM3D, HBQ1, CDH1, LILRB1, PDCD1LG2, NFU1, NBL1, IRAK4, NCAN, FST, PYDC1, TPP1, CX3CL1, MVK, IGSF8, PSME1, RLN2, CLEC10A, IDUA, CTSZ, CGREF1, POMC, ATRN, ACE, TPK1, RELT, TGFBR3, S100A11, MSLN, HRC, SERPINA5, SWAP70, CAT, BOLA1, AGRP, CST3, RETN, GPD1, OPTC, JAM3, LRTM2, APOA1, MSTN, OSCAR, CRH, EFHD1, CDHR1, FCGR2B, LEPR, CCL17, PDGFA, ERBB4, CRTAC1, RNASE4, CSF1, NIT2, CA4, CTSB, CEACAM19, RARRES1, IL7R, IMPA1, CSF3R, PSAP, TF, SCN4B, GNLY, GSTA3, KLK15, VWA1, CHRDL2, CLEC4M, OGN, CAPG, CPA2, PALM, AZU1, NHLRC3, GZMA, AMY1A, COLEC12, ADAM9, GRPEL1, CRTAM, ARB2A, KAZALD1, GLRX5, SETMAR, TGFB2, MYDGF, MEGF10, NMI, PCDH9, CDSN, CBS, MET, ADAM23, C5, CTSS, LAT, LMNB1, NFATC1, PTGES2, DAPP1, S100A12, IGFBP7, CD244, CLEC7A, AKR1C4, KLKB1, RHOC, SPOCK1, PARK7, DYNLT1, IL7, MAMDC2, AREG, CCL22, SPINK8, NRP1, CCL26, HEXIM1, STX8, CCL23, EGLN1, TEK, EBAG9, NTF3, UNC5D, EPHA1, SUSD1, MATN3, IFNLR1, CLEC3B, PRG2, APOM, PAFAH2, CLU, GDF15, CPB2, OSMR, CCL20, CD5, ARG1, FABP3, CALCOCO2, PDGFRB, ECHS1, ITGAL, PGD, HAVCR2, CLEC1B, IGDCC4, AFP, TBCA, FOLR3, HADH, DDAH1, FKBP4, REG1B, LBP, MSRA, GHR, AMBP, CHGA, MAX, ACADM, CD33, CCL11, MMP8, HSPG2, LCAT, MAN1A2, FCRL1, AGER, CNTN2, RNASE1, PTGDS, SHMT1, SOD3, SFTPD, ENDOU, MLN, MSMB, AKT3, EPO, PMVK, CPE, JAM2, MSR1, ISM1, ENPP7, S100P, EPHB6, CRYZL1, MUC16, ERN1, IL12RB1, GSTM4, OLFM4, CTSH, PLTP, HRG, SOD1, SEZ6L, PGLYRP2, LGALS1, CXCL13, SFRP4, EFCAB14, TNFRSF11B, ROBO4, ADAMTS4, VWC2L, CSPG4, FOLH1, PTPRH, FABP6, SHBG, CXCL10, SEMA6C, IL33R, HSD17B14, SCGB3A1, SERPIND1, UXS1, ANKRD54, SERPINA3, APOF, NTRK3, PDCD1, ECM1, CLC, CPA4, VNN2, SLAMF1, LPCAT2, PENK, CD86, GCNT1, CD83, DDT, EDN1, SERPINB8, KLK10, F7, CCL5, AMY2A, QPCT, INSR, ITGB6, SLAMF8, APOC1, ANXA3, SCG3, TNFRSF4, PRDX1, C1QTNF1, CKAP4, CAPN3, CNTN4, STC2, AGT, ADAM22, COMP, HBZ, WFIKKN2, FCGR3B, PSMD9, SEMA7A, IL19, ANXA4, SIAE, CCL8, CPOX, KLK4, BTD, SULT2A1, PRG3, SIGLEC7, ERBB2, EGF, ADAM15, TMPRSS15, KLK13, LAMA4, CFHR4, BAIAP2, MYOC, IL36R, AGR2, CHIT1, PEAR1, GDNF, SNAP25, C7, SPTLC1, UROS, PARP1, MBL2, SERPINA11, LILRB5, LYSMD3, EFNA4, CA11, SIGLEC6, ANGPTL7, FCRLB, C1QL2, CTSV, ANGPT2, SLIT2, NCR3LG1, CCL15, TCN2, ACVRL1, PDIA3, CFB, APOH, LEFTY2, DDC, ADAMTS13, ADIPOQ, IL16, ST6GAL1, GZMB, MMP9, ECI2, PAM, CD300E, VPS4B, NPPB, MICB, AMY2B, COL18A1, YES1, EPHB4, CDNF, RSPO3, CCL18, CELA2A, KLRB1, IFNAR1, LYZL2, LAG3, PTK7, LY9, BLNK, TALDO1, CD70, MILR1, IFNGR2, PLSCR3, AP1G2, MDGA1, PLA2G2A, ENTPD5, HDGF, ITPA, TNFSF11, ANGPTL1, LILRA2, ASAH2, FLRT2, CLEC11A, ACHE, NAGPA, CTRB1, TYRO3, GBP2, CCL13, IL18R1, ACP1, ENG, CA5A, NMNAT1, RANBP1, NFKB1, CRADD, IGF1R, PXDNL, FRZB, GSTT2B, PCSK7, TNFRSF1B, GSN, SIGLEC8, MAPK13, SERPINA4, SF3B4, ACRV1, GM2A, GRAP2, NT5E, RARRES2, SELP, TNR, DTYMK, HMOX2, KEL, PRSS8, PPP2R5A, KLK7, TXNDC15, BCAN, HGFAC, RNASE10, TXNRD1, PSAPL1, C1S, CALCB, LYVE1, IL1RN, ESAM, IGFBP6, IDO1, PLXDC1, SCARA5, HSPB1, CASP3, SUMF1, NFASC, IGFBP2, CPM, BMP6, TIMD4, S100A3, AIF1L, CPXM1, RNASET2, QDPR, TGFBR2, CDKN1A, MFAP4, RNF43, PCSK9, SERPING1, ICAM3, IDI2, ENTPD2, INSL5, BTC, GP5, SUMF2, IL17C, LGMN, GP1BA, CHGB, ENTPD6, UROD, CXCL17, EFEMP1, CLMP, ST13, CFHR5, FADD, COL28A1, SLMAP, SNAP29, SIRPB1, LRP11, TANK, STC1, CD46, WFDC1, IST1, F10, PRDX5, CCL3, CDCP1, PPCDC, ABHD14B, TLR4, KIR3DL1, CPB1, TIGIT, CLEC12A, RSPO1, THBS4, CD300A, TMPRSS5, ENPP5, CDH5, IL20RB
Column: mmc11.xlsx-Sheet1-Data_S10_Detailed_data_on_cis-pQTL_from_the_ARIC_database_related_to_STAR_Methods

Genes (1300): APOH, HSPB1, CA13, RANBP1, IL34, PMM2, UNC5D, REG3G, ANGPT1, SPON2, CPOX, ECI2, UXS1, TNFRSF17, LYSMD3, CD244, EPHB6, CTSH, TMPRSS15, THBS2, LRCH4, TEK, RABEPK, LBP, GFRA3, PPP2R5A, BGLAP, STAMBP, CA2, ICAM5, C4BPB, FCRL5, KLRB1, SFRP1, CNTN1, CLEC10A, CEACAM21, TNFRSF10B, AMY1A, CXCL12, REN, CTRC, VCAN, CNTN2, GRHPR, TXNRD1, PVR, TREML2, POMC, NAAA, RRM2B, PTGR1, IL20RB, EGF, CXCL9, CD300A, VSTM2L, PDIA5, STC1, LDLRAP1, LGALS9, SELE, GALNT3, CSPG4, IL1RAP, RARRES1, REG4, NCR3LG1, ICOSLG, ITGB6, ACADM, MUC16, TGM2, CD5, GZMH, CXCL6, RNASE3, PTPRH, APRT, NRCAM, PPIE, SLAMF1, CPM, CST7, CCL11, AMBP, IDO1, SERPINA4, CRYBB1, TFRC, LRRN1, ESM1, NRP2, NT5C, SCARA5, ROBO2, CLEC3B, MCEMP1, EPO, OSCAR, DDT, SPARCL1, SPINK1, HGFAC, FOLR3, ACP6, TLR1, KIR3DL2, IDUA, CEACAM19, GFRA2, ENAH, SERPINE1, ACAN, GFRAL, S100A14, GSN, KLK3, NHLRC3, MDGA1, FETUB, CNDP1, AREG, RPE, CDHR5, SNCA, KLRK1, PGF, CA11, SPINK8, TANK, TNFRSF1A, FABP4, WFDC1, FAM20A, FABP1, KDR, INSR, IGF1R, MAPK9, GSTA1, TMEM132A, ADAMTS4, OXT, HBZ, TNF, TACSTD2, FSHB, PTS, LCAT, FXN, LAIR1, ACVRL1, NSFL1C, LY9, PDGFC, SMOC1, MFAP4, WIF1, CEACAM8, ATXN3, CPA2, RGMA, ENPP2, MDK, FST, TXNDC15, MASP1, AGT, GMPR, CTHRC1, FURIN, ADAMTSL2, FGL1, C1QTNF1, ITGB5, MVK, EDIL3, SCN4B, CPXM1, PDCD5, RARRES2, FAM3D, SLMAP, EFHD1, LILRA5, CCL28, CRISP3, CCL27, F2, FKBP4, BPIFB1, SERPINA12, KLKB1, CTF1, EDN1, TNFSF14, SERPINA6, ATOX1, ESAM, GFER, GAL, MATN2, EZR, OMP, PNLIPRP2, NUDT2, CR1, GPNMB, BTD, SCGN, HSPB6, MARCO, IL4R, NAP1L4, MDH1, THPO, CCL2, LAIR2, ECHS1, APOM, CD4, LRP11, CCL25, GSR, CCL20, FOLR2, CA12, FGFBP1, DTYMK, BRSK2, ICAM4, ANXA4, TGFB2, SMOC2, ASAH2, CD83, CALB2, HGF, HMOX1, CLEC4G, CRIP2, RNASE4, PDIA3, ACY1, ADAMTS15, FGF5, NPTX1, VPS4B, CLIC5, GHR, ART3, TP53, SERPINB8, FCRL6, MOG, TNFSF12, COL2A1, PSG1, IGFBP6, SERPINA11, C1QL2, F13B, ERBB4, PDIA4, PLA2G1B, DAPP1, PDCD6, TIMP4, MAP2K1, EIF5, ENPP5, C1QTNF9, KIT, F7, ITGB7, SUOX, PKLR, USP8, BST1, SV2A, GBP2, KLB, RBM17, CCL15, IL15RA, LYPD3, SPINK4, CNTNAP2, S100A13, ATRN, TNFRSF1B, EFNA4, EHBP1, LRPAP1, KLK13, FLT3, LMOD1, EFEMP1, PROS1, FASLG, CBS, IFNL1, ICAM3, C3, SCG3, SUMF2, SIGLEC6, RELT, CLEC7A, CXADR, HAVCR1, TBCA, CBLN4, GNPDA1, BMPER, CD33, NAMPT, EDAR, C9, P4HB, ALCAM, CD300LF, CD200, HBQ1, VSIG10, HMBS, TFPI2, TNFRSF11B, CRYZL1, HSPA1A, CLEC11A, SOST, TMPRSS11D, SEMA7A, LCP1, IGFBP2, VCAM1, IL10RB, KEL, FKBP7, FCER2, GRP, GLO1, TBCB, CD177, OLFM4, TPP1, LACRT, S100P, CLC, C7, CHGA, CALB1, PARP1, BCL2, CD72, PROK1, LPCAT2, CCL23, GALNT2, ENPEP, MLN, BCAN, ENTPD5, MEGF10, PMVK, IL36G, DDR1, KLK7, DDAH1, ROBO4, HRG, SEMA6C, CFI, EPHA4, AGR2, ARG1, INHBB, SPINT1, TMEM25, MYOM3, CDHR1, AGRN, DYNLT1, CD58, ING1, CRIM1, CD79B, ARSB, CCL21, NRP1, KLRF1, PLAUR, IL22RA1, XRCC4, NCAM1, USP28, TIMP2, TMPRSS5, NEO1, ENTPD6, CD5L, IGFBP1, TNFRSF4, VSNL1, CD86, HYAL1, NADK, LILRA6, S100A4, COMT, TYMP, APOE, CST6, FGF2, MMP10, PSAP, ASGR2, CXCL10, FOLR1, CLEC4M, COLEC12, HSPG2, GNAS, CR2, KAZALD1, CELA2A, BMP10, TNFRSF12A, KITLG, BPIFA2, ABO, CXCL5, SPINK6, MET, ERP44, OMG, IL18BP, TMEM106A, EREG, LAG3, OMD, HDGF, CD209, IGDCC4, GSTT2B, PIGR, SBSN, APCS, SH3GLB2, FSTL3, CD248, HPSE, BNIP3L, CRYGD, PODXL2, CA6, MMP9, CD59, JAM3, TPK1, LAT, LRIG3, ITIH5, SPINT2, CD70, IL16, IL6ST, QDPR, MBL2, ENO1, GSTA3, TNFRSF13C, AZU1, SFRP4, CCL14, CRADD, CD74, LHB, HAGH, SPARC, CXCL16, PCBD1, TCN2, CNPY4, MAPK13, CNTN4, CAT, CALCB, VEGFC, TFF3, AGER, CXCL17, ENDOU, NFKB1, CCDC134, SLAMF8, GPC1, CXCL1, UBE2L6, PPME1, GFRA1, ECM1, SLITRK6, RNASE1, CD164L2, VASN, SHMT1, LRTM2, KYNU, TPMT, MICALL2, FGFR4, CDH5, TFPI, KIRREL2, MMP3, ANGPTL7, CDON, VTI1A, RHOC, LRRC25, PDGFRB, GC, VAV3, PI3, TNFRSF10A, SERPINI2, ST3GAL1, SLITRK1, SERPINA1, AMN, KLK14, TNFRSF21, CHIT1, TGFBI, GP1BA, SCARF1, CTSO, CSF2RB, OGN, SERPINF1, TOR1AIP1, ARHGAP25, PTN, SERPINA3, SERPINB5, PGD, STAB2, CSF1R, RBKS, SELPLG, FABP3, ALDH3A1, CASP3, RNASE6, TGFBR3, SLAMF6, CDH15, SPINK2, IL10RA, ICAM2, HS3ST3B1, CSF3R, DAPK2, LPO, CEBPB, HEBP1, IL1RN, SPINT3, TNR, CCL16, LEFTY2, CD27, PPBP, GRN, HPCAL1, MYDGF, PLA2G7, CD63, IL17D, SWAP70, RPA2, ERMAP, NPPB, NID2, SORT1, SIRT2, TNFSF8, GZMB, PDE5A, PYY, UROD, PAPPA, IFIT3, PCDH9, CLSTN2, MAX, CAPG, ULBP2, NIT2, TFF2, CPB2, MMP8, BTN2A1, IGFBPL1, LIFR, MSTN, IFNG, SEZ6L, DCTD, SPTLC1, TNC, CTSF, PKD2, AHSP, IL18R1, AMIGO1, CD274, LCN2, MAPKAPK2, LGMN, IFNLR1, KLK11, ADAM9, CTSS, BID, IL36R, PLA2G2A, CLU, ERBB3, CCL13, NTRK2, TCL1A, CNTN5, KRT19, ANG, ASRGL1, NPDC1, IL2RA, AMIGO2, TIGAR, EPHB4, TNFSF10, GRAP2, NPTXR, CLSTN3, PAEP, PSMD9, FCGR2A, PYDC1, EFCAB14, SAT2, EPHA2, SMAD3, CSF1, PLAU, CST3, CA1, SUSD1, VEGFB, ADIPOQ, CCL26, APOC1, NMNAT1, PCSK9, OPTC, SETMAR, IL17F, FCN2, FLRT2, IL31RA, PLAT, CA4, CRHBP, GSTP1, CD226, FOLH1, AIF1, RLN2, TNFSF11, ASPN, SHH, JAM2, MTHFD2, ACRV1, NCAN, SPINK5, CILP, TNFRSF9, TGFB1, RNASET2, LYVE1, CDNF, CCL24, CD109, ANXA2, MMP13, MICB, PAFAH2, TINAGL1, PTX3, NMI, PTPRS, CTSB, LYZL2, IL17RA, LGALS1, SELL, HS6ST1, ADH1B, CD36, BAMBI, VSIG2, ENPP7, NOTCH2, FCN1, CTSV, IL32, BDNF, AGRP, MYOC, PTGES2, C1R, C1RL, SERPIND1, THBS4, RSPO1, TIE1, NOTCH1, SERPINF2, NTRK3, NCAM2, GM2A, NAGPA, SOD2, COL28A1, CHRDL2, DUSP13B, CD8A, RAB2B, OBP2B, FCGR2B, RRM2, ADAM12, MIF, PENK, MCEE, HAVCR2, ADAM22, GBP1, ACOT13, IGFBP7, CARHSP1, CCL17, GUSB, GPC5, PSAPL1, CSF2, CD300C, LEPR, PLXDC1, MTHFSD, LRRC37A2, RETN, SERPINB1, SCARF2, CDH6, TREM2, CDSN, CAMKK1, ITGA2, PLTP, KIR2DS4, LILRB5, STC2, LIF, APOL1, GP5, AMY2A, TNFRSF13B, BOC, PLXNA4, FGFBP3, MMP1, LTA4H, FABP6, SOD3, S100A11, PXDNL, F10, ARHGEF10, POSTN, PLIN3, VWC2L, WFIKKN2, SMPDL3A, CCL18, IGFBP4, CXCL8, MMP12, CSF3, NT5C3A, LRIG1, TNFRSF6B, YES1, ARL2BP, APOD, SFTPD, DBNL, PLA2G10, GIP, PDCD1LG2, ANGPTL1, PRCP, CPE, LGALS7B, IL36A, ANPEP, SF3B4, AFM, HEXIM1, SLIT2, COL3A1, KLK15, PRDX6, REG1A, C5, GRPEL1, PRDX5, DCXR, TP53I3, IL7, IL7R, PTGDS, MAMDC2, INHBC, ALDH1A1, SEMA4D, SIAE, SNAP25, CETN3, CCL7, ADAMTS13, PNLIPRP1, GHRL, TIMD4, C1QTNF5, GPHA2, FGR, FHIT, IST1, GSTM4, ANXA3, NELL2, CPQ, ASAH1, OSM, CDH1, AIF1L, REG3A, PDGFRA, FABP2, GPD1, TNXB, CHGB, GLRX, CCL22, ST6GAL1, CFB, COL18A1, IL1R2, CES1, FLT4, IL17RB, CCL5, MIA, COL9A1, VIT, ACAA1, FKBP1B, FAS, FN1, BST2, HPGDS, TLR4, ST13, CCDC80, ANGPTL3, SERPINH1, NT5E, GGH, ADH4, CASP8, PEBP1, COCH, OSTN, AKT3, GMPR2, COL6A3, PROC, CANT1, IFNGR1, CRISP2, FUT8, SUMF1, C1S, CGREF1, SULT2A1, PECR, MYOM2, MILR1, CHL1, FAM171B, CASP10, TIMP3, IL5RA, GDF15, VWC2, ANGPT2, FABP5, FAM3B, PLSCR3, CFD, PLG, S100A12, HADH, CRELD1, IL19, PDGFA, LY75, CD207, ISM1, HSD17B14, GLRX5, CFH, SIGLEC8, GDNF, CXCL14, CLPS, TF, CD200R1, SLAMF7, FUT3, LAMP1, KIR2DL3, SRP14, FBP1, LTBR, FCAR, LILRB1, ERN1, MAN2B2, CRTAM, LAP3, LMNB1, TNFRSF8, ENTPD2, GCLM, TARBP2, EPHA1, SELP, MSLN, FLT3LG, CAPN3, CHAD, LGALS3BP, PON1, CA9, IL18, ACADSB, LAT2, PRSS8, CD46, ECE1, CTSC, PRG2, SMPD1, FCRLB, ACE, CTRB1, FCAMR, PRTN3, CLEC12A, AOC1, NXPH3, GNLY, APOF, FGF23, ACP5, IL10, B4GALT1, THTPA, CCDC50, SIRPA, NUDT5, AKR1B1, ALPP, DBI, PZP, AHSG, CTSE, CD38, VAT1, RAD23B, TLR3, BOLA2B, SNAP29, CA5A, PCSK7, CFHR2, LGALS4, LGALS8, CD48, IGSF8, IGSF3, SORCS2, AP1G2, BLMH, ITGAL, SERPING1, FSTL1, KIF1C, CDH2, A1BG, NCF2, ASGR1, SEZ6L2, INSL5, SAXO6, FCGR3B, VAMP8, GZMA, CD300E, LECT2, TALDO1, VEGFA, MSMB, ENO2, IRAK4, CPA4, GCNT1, RNASE10, KIR3DL1, BCAM, ANGPTL4, TFF1, APOA4, PAM, ENG, KRT18, NCR1, LTA, PGLYRP1, SERPINC1, EIF4G3, MAN1A2, IL6R, SHBG, TXNDC5, BSG, RGMB, APEX1, XCL1, ACP1, MST1, PSME2, PTK7, PRG3, BCHE, NOTCH3, ADAM23, TGFBR2, LONP1, ITIH1, EDF1, IDI2, WFIKKN1, ARB2A, ALDH5A1, SCARB2, ARFIP1, IL17C, ARG2, TDP1, RBP1, FABP9, MSR1, BTC, MANSC4, IGF2R, GFAP, KRT5, LGALS3, SIRPB1, ABL1, SPON1, CALCOCO2, GMFG, CREG1, PSME1, CCL3, NID1, REG1B, INSL4, CHI3L1, NFU1, DAG1, CXCL13, ADGRE2, PPCDC, ANXA10, PARK7, PLXNB2, AFP, SERPINE2, NFATC1, VWA1, CYB5R2, DCN, STX8, WFDC2, PRSS27, ADM, ISLR2, MMP7, BOLA1, FADD, PALM, NAGK, SORD, ITIH3, COMMD1, MPO, FCRL3, ADAM15, TNFSF13B, LILRB2, CD14, DDC, UMOD, IFNAR1, ROR1, BLNK, CEACAM20, TRDMT1, SPP1, TXN, BAIAP2, SIGLEC7, TST, ITGA5, RSPO3, NFASC, BLVRB, RNF149, C2, IL12RB1, ENO3, PEAR1, CDKN1A, APOA2, TK1, CFHR4, FIS1, ICAM1, MTIF3, ENPP6, EDDM3B, CTSZ, ABHD14B, PLXDC2, SAA4, VNN2, F3, COL15A1, DCTPP1, CCL19, SERPINA5, FCRL1, LAMA4, HRC, F11, ANXA5, AKR1C4, TYRO3, MEPE, CST5, CCL8, ERBB2, SERPINA9, PRSS22, CD80, EGFR, NTF3, CGA, LILRB4, IL1R1, EBAG9, MAD1L1, ITIH4, TPSAB1, PGLYRP2, KLK4, KLK6, OSMR, IL22, CTRL, MATN3, ITPA, CLEC1B, FAP, MFGE8, QPCT, UROS, ACHE, MANF, CPB1, GAS6, PTPRR, CPVL, APP, TNFRSF19, CLMP, CD55, TIGIT, CDH17, PTH1R, ANXA11, PCOLCE, FRZB, CRTAC1, CDCP1, SIGLEC9, RTN4R, PDCD1, HMOX2, RET, COMP, NPTX2, IGFBP3, KLK10, NELL1, ANKRD54, BMP6, CRIPTO, PRDX3, LILRA2, GOT1, ROBO1, PRDX1, RTN4IP1, CXCL11, CRH, GALNT10, GP6, BAG3, IL33R, STX4, EBI3, PILRA, CA3, EGFLAM, TCN1, FGFR2, THSD1, CX3CL1, MXRA8, APOA1, MSRA, KLK8, TNFRSF14, LAYN, CKAP4, SIGLEC5, NPL, IMPA1, PF4, SOD1, CHCHD10, IL12B, CNP, EGLN1, CDH3, ITGB2, TNFAIP8, S100A16, PRND, RNF43, S100A3, HBEGF, IFNGR2, STX7, CFHR5, SCGB3A1, SPOCK1, PRKG1, CST1, AMY2B
Column: mmc11.xlsx-Sheet1-Unnamed_2

Genes (1042): FGFBP3, CNTFR, CDNF, SMPD1, MPG, HPSE, CD72, BPGM, PTPRJ, KNG1, CDON, CLMP, DEFB1, DSC2, NAAA, RPN1, MANSC4, PPT1, PLG, CCL18, EFNB3, SMPDL3A, LAG3, PEAR1, ST3GAL6, LBP, HAPLN1, MAPK9, COL18A1, ALPP, GAS1, PCOLCE2, DDX6, COLGALT1, HGFAC, NRP1, IL18R1, TNFRSF11A, CPNE1, TCN1, IL33R, PDIA5, MATN4, CD300E, CTSH, CNTN2, COL6A3, UBASH3B, FOXO3, TREML2, FUT2, SECTM1, GXYLT1, LGMN, FCGR2A, GSN, PNP, CNDP1, ECI2, DPP7, ACP1, MFGE8, SAA1, TBCE, BPNT2, CRIPTO, CLEC4C, RECQL, CCN2, ANKRD27, SVEP1, RIGI, CA10, COPS7B, CHI3L2, CRYZ, CSK, SLAMF7, SPINT2, NRCAM, ABO, CKM, TPST1, CPB1, HDHD2, KLKB1, MGAT4B, SPINK2, HGF, QPCTL, NTN1, TMEM25, CREG1, NRXN3, SMOC1, CFB, ICAM4, FGF7, CDC25B, MCL1, ICOSLG, NTNG1, NEGR1, TPST2, AZU1, PZP, SEMA3E, BMP6, PTGFRN, CUZD1, CBLN1, SIGLEC12, MRC1, ENTPD1, DKK1, DSCAM, TNFRSF19, IL17RD, ENG, CBR3, PARK7, KLK10, TIMP4, NPW, VEGFA, NOTCH2, AKR1A1, PCBD1, GPNMB, MAPK13, TNFRSF10B, IL16, ARG1, ART4, NID1, CPXM1, GNPNAT1, CYB5D2, NECTIN2, TBL2, DECR1, CST1, PDGFRL, GHR, CA6, EFEMP1, A4GALT, TREML1, LRP8, GCA, LILRA5, VASN, TNFSF14, OXT, CST3, IGFBP6, CSF2RB, ERLEC1, CLEC6A, NID2, HBEGF, CHST11, ASPN, IGFBP3, ESM1, ERAP1, FGL1, B4GALT6, CD300C, CHGA, PREP, SEMA6B, SLITRK3, KLK7, TIMP2, ASPH, TAPBP, MAN2B2, EPO, FAM3D, LILRA4, IL36R, SERPINE2, CFH, MPP7, RMDN1, FUT3, CEMIP2, PTK7, VWC2, DDC, TYRO3, APOD, C1orf56, KDR, ATP1B2, MIA, COLEC11, PROC, PGLYRP1, NELL1, NBL1, IGSF3, IGFBP7, OSCAR, QSOX1, GKN2, SLITRK5, RELT, EDAR, LGALS3, PMEL, CCL8, UGT1A6, NQO2, FAM151A, FETUB, IL5RA, RET, CDCP1, UROS, COL23A1, FAM177A1, ITIH2, FRZB, SHANK3, ARHGAP25, CELA2A, LEPR, C3orf18, CFHR1, THBS3, NCAM1, GZMB, CHST12, FTCD, NPPB, CDK2AP1, CCL4L1, MYORG, IGDCC4, B4GALT1, TFF1, SERPINF1, SOD3, BTNL8, MMP3, CCL25, NTM, ADAMTS5, MRC2, FLRT3, CEACAM19, C7, AK1, PPIL1, SPOCK2, RNASE2, TAPBPL, CHKB, CLEC12A, TEK, CEL, F13B, ADM, SCARA5, CD4, PLXNA1, LARGE1, TPSAB1, MINPP1, PDIA6, RIDA, LUM, SEMA4D, RSPO2, ASIP, DLK1, MICA, FASN, B3GLCT, PRLR, MSMB, ISG15, SELL, SCGB3A1, CREB3L4, FCRL4, COL11A2, CA13, APMAP, LCT, PSAPL1, NCR1, SRL, PCSK9, PSG4, GPX7, CRISP2, EIF4A3, IGLL1, ENTPD5, MESD, FOLH1, HAVCR1, VWA1, SEMG1, FAM3B, RETN, CCL3L1, MXRA7, CPM, XCL1, C5, CD200, NPTXR, CD58, RTN4R, CA3, GFRAL, CD300A, SERPINA1, NPNT, GLO1, FCN3, PENK, SCG3, NTN4, IGFBP5, STC1, EPHA2, CALCOCO2, CSGALNACT2, LSAMP, CNTN4, PTPRU, MMP7, PLCG2, POFUT3, SPON2, CLN5, EMILIN3, APCS, B3GNT8, ADH5, NFASC, MPL, GNLY, VSIR, PRSS57, F10, SFRP1, MFAP2, PDCD1LG2, CNTN5, GP1BA, LYZ, PSG3, GFRA2, MPO, CHST6, IGFBPL1, BCAM, ESD, TRIL, CBR1, POGLUT3, NQO1, GOLM1, PLAU, NPTX2, MBL2, ENPP7, RPS27A, FUT8, CCL3, PLOD3, MTHFS, TREM1, MGAT2, PPIE, PNLIPRP2, F5, KLRB1, COL6A1, SIGLEC14, IL1R2, OBP2B, TXNDC15, PDIA3, ICAM5, FGFR3, IGFALS, IL17RA, COMP, SIGLEC7, FN1, ST6GALNAC6, LGALS3BP, APOB, MANEA, EIF1AD, NAGK, PCSK1, FAM107A, FAM20A, LTA4H, EBI3, PTGDS, CHAD, LILRB2, SERPINA9, MICB, PILRA, FAH, CDH11, HPX, ZNF843, BTD, JPH3, C3, ADAM19, GRAMD1C, CCN5, NAGPA, MANSC1, REG3G, CCL27, ARPP19, CTRB1, SPP1, DPEP1, HK2, CTRB2, DYNLL2, FUT5, FBLN1, PRTN3, HAPLN4, ALCAM, GLTPD2, ITIH3, RAB6B, CST6, CNTN1, ECM1, ANGPTL1, XXYLT1, PRCP, GSTM3, BCHE, LEAP2, THYN1, NPTX1, GSKIP, RNASE1, SERPINA11, KREMEN1, CLPS, RCN1, ST6GALNAC5, SPON1, MASP1, SPINT1, COCH, PSG9, PPID, DNAJC10, PYY, RNASE6, HIBCH, CHI3L1, MMP13, NTF3, GUCA2B, MLN, CAPN2, PIP, CCL16, CA11, RNPEP, CARS1, HP, PPIF, MMP12, PCYOX1, METAP2, TPI1, PLXNB2, CRISPLD2, IL12B, ECH1, ART3, EXOSC1, MIF, CSF1R, WFIKKN1, SPINT3, HBZ, CST5, GPC5, SFRP4, FMOD, MGP, JAM3, TNFRSF21, APOA5, TMEM132A, MAPK14, SLPI, COLEC12, TIMP3, AKR7A2, FSTL3, ACE, POFUT1, AMIGO2, IL27RA, NRP2, ISLR2, CXCL5, UNC5D, NLGN2, SPINK5, SFTPB, MAN1A2, SCARF1, RARRES2, C11orf68, CCL21, PEBP1, TGFB1, FAIM, MAN1C1, ACHE, ADA2, PIANP, LMNB1, CD7, TF, ANG, CRHBP, PLA2G2A, MET, CXCL9, NUDT9, LCP1, THBS2, IGF2R, CCL17, CRLF1, NME2, APOH, B3GALT6, AOC1, TREM2, LANCL1, GAPDH, APOA1, TMEM132D, HPGDS, COL15A1, PF4V1, PRRG4, RSPO3, IL1R1, NCR3, ADGRF5, ALOX15B, FABP1, ACP5, ALDH3A1, CD36, SCUBE1, ICAM1, ITIH4, C2, CHRDL2, PSMB1, GP5, SEMA4C, ING1, CAMP, CSDC2, FCRL6, UST, BST1, SYT11, GSTM1, RIC3, ROR1, FCRL1, FHIT, IL18RAP, TYMP, WFIKKN2, LRRC15, DEFA5, NDST1, TSG101, KYNU, IFNAR1, CDH1, EGF, SELP, DEF6, VAMP8, CST4, IL17A, AGRP, UNC5C, HRG, KLK14, CTSS, FABP4, CAPG, PLAUR, MMP9, LRIG3, IL23R, CFHR5, C1QTNF5, CCL28, CD200R1, WFDC5, CX3CL1, SPINK1, CYTL1, IFNLR1, KLK1, TINAGL1, LGALS4, RGMA, PLXDC2, APOC3, REG1A, TMEM106A, RNASE4, CLEC11A, CHST9, INPP5B, SERPINE1, CBX5, APOE, CHL1, NCAM2, APLP2, CHIT1, LILRB5, CRK, CXCL16, ZG16, PLA2G7, HSPA1L, SWAP70, CACNA2D3, CXCL1, IDUA, PAM, S100A7, SPATA20, CBLN4, CCL7, LHB, FCER2, C4BPA, ERAP2, BPIFA2, DPY30, LPO, AMY1A, WFDC2, DEFA1, B3GAT3, POMGNT2, AP1G2, MAP2K2, CFI, TNXB, ACP6, CROT, SIRPG, CRELD1, ADAMTS13, SERPINA3, DKK3, LY9, IGFBP1, EPHB2, ESAM, B4GALT2, PTHLH, NEO1, WARS1, ASH2L, F7, OAS1, VIT, LMAN2, CD59, PSAP, CFHR4, SPINK6, QSOX2, PYGL, RSPO4, CD209, ANGPT1, TNFAIP6, PLEKHA7, TIE1, SERPINA12, ITIH5, S100A12, GGH, IL7, SHMT2, TNFRSF11B, KLK8, FLRT1, ERO1B, MST1, PRDX6, CST7, SIRPA, SERPINA5, MMP10, GDF15, GDI2, GAA, CST2, GZMK, HDGF, CBL, IL6ST, PTN, CLEC3B, SULT2A1, EVA1C, FAS, DKK2, CD55, NUDT8, SERPINA4, TXNDC5, PKDCC, IL9, APOM, CCL22, ANGPT2, DCN, IL1RAP, LECT2, GNMT, TAX1BP3, HAVCR2, AGT, LGALS9, TAC1, OAF, FKBP7, CTSC, CCDC80, CYB5A, DLK2, CHST1, VTN, REG4, ANGPTL3, GLCE, ADAM22, CRTAM, STAT3, CD5L, APOL1, SELE, KLK11, LILRB1, SLAMF6, ENPP5, GNPTG, DNER, TNFRSF1B, FCGR3B, CHST15, CTSF, GALNT10, GNRH2, HNRNPAB, RARRES1, PDLIM4, OLA1, IGFBP4, RRM2B, SELPLG, COX6A1, SHMT1, LILRA6, GSTO1, FGG, SIGLEC9, ITIH1, TGM3, DNAJB11, FCN2, C1QTNF3, FCN1, PDXK, CCL23, MANF, APOBEC3G, MDH1, C1R, CCNH, TIRAP, CD109, TPSB2, PLA2G12B, ADIPOQ, THBS4, TNFSF12, VTI1B, CRP, FCRL3, JAML, ARMC5, TMEM190, SERPING1, F11, LRRTM2, PLAT, IGLON5, LAMA4, PKP2, CCL5, GP6, NADK, CASS4, CTSB, EPHA1, LYVE1, FSTL1, HSPA1A, CXCL11, CD48, KIAA1549L, MAX, LMAN2L, HSD17B14, RBP4, ASAH2, C8G, GJD2, C9, CXCL6, ALPG, SPARCL1, MAPK3, LRRC4C, CD33, YWHAB, FBP1, PIGR, VWA2, MMP8, OLFM1, SHBG, CCDC126, IL11RA, DBNL, IL7R, POGLUT1, CNTNAP2, TNFSF13B, MMP1, CCL15, SPTLC2, PGLYRP2, NTRK3, POSTN, LTF, PI3, DLL1, HS3ST3B1, NAPA, PCOLCE, CD14, ANXA2, ISM2, AHSG, PROK2, SIRPB1, NMB, CXCL12, QDPR, EPHB6, QPCT, AFM, OLFM2, ST8SIA6, EFNB2, CRTAC1, METTL24, ADAM12, ATF6B, SEMA3G, GALNT16, GABARAPL2, B4GALT7, ACYP2, PRSS22, FAM234B, CCL11, KLK13, GFRA1, BDNF, IL6R, KIAA2013, LIFR, ADGRE2, SIGLEC6, SERPINA10, CPQ, ST3GAL1, LGALS2, PLD3, PDGFD, IL10RB, CPZ, VAV1, HYAL1, ZG16B, PNLIPRP1, ADAM23, RNASE3, BPIFB1, FLT4, LIPN, INHBC, CTSD, LAMC2, TGFBI, AMY2B, ENO1, TXNRD1, PXDN, PNKP, GH1, MANBA, PLXNC1, IL1RN, DCBLD2, CPB2, STX8, SPOCK3, FLRT2, CLIC5, SEMA3C, PDCD5, DUSP28, TNFRSF6B, HSP90B1, ELANE, PDGFRA, PLA2R1, TNC, DPT, SCARF2, BOC, VWF, CCN4, PRKCB, TMEM132C, DSG2, SNX17, IL15RA, CD177, C1QL1, WFDC1, GRN, BPI, CPA4, RPIA, BCAN, PDGFRB, PCDH9, ADH4, AKR1B1, CCL14, CLEC1B, H6PD, ARL3, INSL5, PCSK7, TMEM106B, CA8, NOTCH3, BIN1, SEMA5A, ADH7, APOF, TCN2, NOTUM, ENDOU, CD274, B3GNT2, FH, FCGR2B, CNP, FAM171B, CTSZ, HS6ST1, DUT, TNFRSF17, PGD, ULBP3, NT5C, LRP12, PTGR1, CA1, C1RL, ARHGAP45, MTHFD1, CD8A, ARHGAP1, C1QC, HSPB1, UXS1, CAT, CXCL10, EVL, PGF, LILRA3, KLC1, IL12RB2, IGFLR1, LRP11, FAM20B, PSG5, VEGFC, SNCA, AFP
Column: mmc12.xlsx-Sheet1-Data_S11_Detailed_data_on_cis-pQTL_from_the_AGES_database_related_to_STAR_Methods

Paper: PMC11214373 (part 4 of 5)
